Paper: PMC12289921 (part 4 of 13)
Source: Rummagene, which extracts columns of genes from supplementary tables. Genes are given as human symbols even where the study used another organism, and not in the table's order.

Column: 41467_2025_62099_MOESM4_ESM.xlsx-FPFT-2216-Gene_Symbol
Genes (1038): CCT4 HARS2 N4BP2 RPL15 DDX21 G6PD MCRIP1 ALDOA COX6C VPS35 DDA1 ARGLU1 SMC1A ADSL MCM6 IGF2BP3 ASS1 SNRPA RAB35 PSMD7 NDUFA10 PBDC1 GMPS CTNNBL1 SERBP1 PDAP1 CSE1L RPP30 GART HSPD1 PSMA5 WTAP COPA DNAJB1 NOP10 TPD52L2 SRPRB PRPF3 RBM22 HNRNPA1 RPS11 DDX46 XPO5 RPS14 CLTC WDR77 MYH9 SEPTIN9 RPS26 RTF1 NRAS RFC5 GNAI3 SF3B5 SCCPDH EIF5A DSC1 TRA2B MCMBP GLUD2 NOP2 USP5 FDFT1 PRKCSH HMGB3 KIF2A SYNJ2 IK MSH6 EEF1E1 ELAVL1 PPIB RAB7A SETSIP SDHB PHB2 POLR2C CTPS1 MCM7 BUD31 MRTO4 CNOT9 CAD AGPS PFKL PSMB7 NOL7 CAPN1 RPL7A MSI2 YWHAZ GNB1L LDHB ATP5F1C LASP1 NUDT21 SNRPD2 HNRNPH3 NPM1 MCM2 CRIPT RACK1 ADAR DIMT1 MRPL14 GOT2 TRIM21 HAT1 RPL27 H1-3 FARSB ME2 VIM CSNK1A1 RPL23 PFKM DDX41 NUCLEOLIN MTREX SMARCC2 EIF4G2 CPNE1 MYH10 HNRNPH1 HNRNPAB YTHDF2 HNRNPD YARS1 FKBP5 HSPA1A TRIM28 SUB1 MACROH2A1 PRPF6 CRBN CRKL HNRNPR COX5B SF3A1 YBX1 DNTT TOMM34 KPNB1 CNBP PGAM5 EPRS1 WDR5 CPSF3 PTMA RPS7 PSMD11 RBM4 RPL30 DNAJA2 CALR FEN1 VCP ARPC5 CCT7 PABPC4 SRP9 GRB2 DPYSL2 UBA1 RPS5 ZC3HAV1 NASP RPL7 FLNA STMN1 EEF1D ZNF644 HCLS1 TPX2 IDH3B POLR2H EED GALK1 ZFR PSMD1 HSPA8 NTPCR RNH1 HNRNPM NAP1L4 NAT10 RBM17 WDR48 RPS2 EML4 CSNK1A1L RPL17 PLEKHA2 MTHFD1L RPS21 GAR1 SARNP SARS1 DDX23 HMGB2 NONO RCC2 EHMT1 ATP5F1A RPS6 TRMT112 GSTP1 PTBP1 SRSF7 IPO7 RAE1 SSBP1 RTF2 FYB1 PNPT1 MAGOH XRCC6 WAS CTSD PPP2R1A DSG1 HSD17B4 RPL13 NDUFS1 NHERF1 RBM3 HNRNPDL IQGAP1 DDX50 DNAJA3 SNRPB2 SUCLG1 ENO1 RUVBL1 ATP5PD COPS4 CSDE1 HSP90AA1 UCK2 PYM1 CDC45 SEPTIN6 NUP50 U2AF2 ST13 NDUFAF3 PSMA3 GRAP2 TXNL1 RPS13 RRM1 RPS27L SF3B3 TBL1XR1 MKI67 BANF1 PARP12 SUCLA2 TMOD3 HNRNPUL1 EHMT2 PYCR2 TUBA1A RPL27A EIF5B RCC1 POLR2E HSP90B1 DDX52 XPO1 CACYBP GMPPB SRSF3 DNAJB6 RPS9 EIF3G MTA2 BAG2 PCLAF POTEJ P4HB PSMA4 GANAB SKP1 NSUN2 RPL38 FMC1 PCBP1 MAP4 IRAK1 KHDRBS1 DLD THYN1 SMU1 STRBP SIVA1 SNRNP40 RPL8 EXOSC7 MRPS10 SUPT16H HSPA4 RPS29 CPSF1 DCTN2 WIZ GAPDH THRAP3 PBK ZNF346 FUBP3 RBBP4 HDAC2 GLYR1 H2BC4 RPL5 DDX3X CFAP20 HMGCS1 PSMB1 HSPBP1 RO60 ACYP1 HSDL2 RB1 ANXA1 TUBB4A CTBP1 CFL1 KRR1 RANBP1 IARS1 CPSF7 DNAJC7 DNAJC10 STAU1 ETF1 NIPSNAP1 RBM28 SRP72 CAPZA2 ZNF326 CIRBP MYL12A PSMC6 DARS1 MRPL16 NUSAP1 PAK2 XRN2 KHSRP HSPH1 TCEA1 PDLIM5 CSTF2T SF3B6 EIF4A1 AHCY RPL6 LCP1 NXF1 PGAM1 CHCHD3 PRPS1 KPNA2 RPL21 SLBP TFAM PARP1 CSTB SMC3 RAP1B SEH1L PSMD3 RAN TARDBP PARK7 FAM120A ARHGDIB LRPPRC SEPTIN7 NUDC YWHAG PINX1 DNAJB11 LSM4 RPL3 CDKN2AIP NARS1 RPS15A RPF2 PRMT5 CDK5 RPL12 MCM3 BCLAF1 DHX40 RAVER1 IMPDH2 MAD2L1 USP7 GFM1 ARPC3 JPT1 EIF3E APOL2 RPL34 SMC2 MRGBP CDC5L ENSA ABCF1 TIMM50 SRP68 PCBP2 H2AZ2 ARPC1B PAICS SYNCRIP CSNK2A3 MORF4L1 DHX9 HSPA14 RCN2 CDK6 EIF4E CAPRIN1 SMC4 STIP1 LLPH COPG1 SRSF9 RPS15 EFTUD2 VRK1 GSPT1 RPL10 DSP RFC4 U2AF1 TUBGCP2 ANP32A LSM8 C8orf33 HSPE1 ACTR3 POTEE PSMC3 PSMD8 HADHA DHCR24 CHTOP EIF3B POLDIP3 PRPF8 RTCB FBL ARF4 FMNL1 TSLIG3B NHP2 SAP18 MBNL1 RALY ATXN2L RBM8A MYL4 STRAP RPN1 SRPK1 MTDH HCFC1 ACIN1 ECH1 DDX24 HBS1L C11orf98 DNAJC8 RPS4Y1 RDX CCAR2 NCOA5 CCDC124 GNAI2 NPM3 SLIRP PHB1 RBM34 USP39 RBMX GTF2B POLD1 KNOP1 MED20 PDS5A TFRC CS TARS1 MYH14 QARS1 ACLY EEF1B2 GNB2 G3BP2 DECR1 HP1BP3 PRDX2 SFPQ PSMC2 VAV1 C1QBP PSMB9 MDH2 CCDC86 RBM10 HNRNPCL3 RPS10 SNRPD1 GSK3B SLC25A3 H1-5 PPA1 ILF2 PNO1 EEF1A2 ARHGDIA LMNB2 CDC73 RFC3 NOP16 NDUFV1 PFDN2 TUBB ADH5 NUB1 RPSA RRP9 AARS1 APEX1 ATP5F1B CCT3 RANGAP1 TALDO1 SEC13 PDS5B PPP1CB ERGIC1 PSMD2 UBA2 MRPS26 OXSR1 TRIR NUP93 TBCA CAT DLST EIF2B1 ARCN1 PSME3 MSH2 NDUFA6 KARS1 RPS20 DAZAP1 ECHDC1 FASN DDX1 RPS17 CGGBP1 ATP5PO TUBA1C ZRANB2 NDUFA7 ARPC2 SNRPD3 HYOU1 LRRC59 GRWD1 EIF4A3 PSMA2 HRNR TMX1 DYNC1I2 HNRNPA0 MRPL11 PRDX4 TIMM44 RBBP7 RPL13A TCOF1 WBP11 RPS4Y2 SKIC8 RPLP2 PDIA4 HNRNPF SND1 DEK DDX39A HNRNPC ATAD3A PHF6 MAT2A RPL3L CCT6A BUB3 PDE6D CORO1A FKBP4 FKBP3 HINT1 GLO1 PSMB2 DRG1 CDV3 CALM2 ERP44 HNRNPUL2 EIF2S3 VARS1 PAM16 TSLIG2 GRSF1 PABPN1 VAT1 YBX3 ABCF2 HNRNPL ARHGEF2 MYO1G MRPS23 NDUFAF2 GFPT1 CASP14 CLPX RBM14 EXOSC6 UHRF1 NMT1 TUBA3C YWHAB PSMA6 PPP2CB HNRNPU LIG3 ACSL4 EEF2 PRDX3 RPL23A RNF2 RPS3A SH3BGRL PRRC2A CSNK2B SERF2 SAE1 CSTA DDX6 ANP32B STAT3 IDH3A PWP1 PRPS2 RPS25 CDK1 ZNF207 DERPC RPS4X ACSL3 PPP1CA SRP54 AHSA1 CHLSN PHF5A SLTM HDAC1 PGK1 MTHFD2 PGD TPI1 SRRM2 SLC25A4 RPL19 PSME2 RFC2 FABP5 DNAJC2 TMPO SNW1 NDUFS6 SPTBN1 PAK1IP1 NACA MDH1 ERH DCXR TPM3 RNPS1 RARS1 DDX47 RPL10A PPIL4 H3-7 PRRC2C SH2D1A WDR1 CCT8 UBXN1 SRSF6 XRCC5 SSB RPS3 MCTS1 EIF3D RPL36A SRSF1 ANXA6 CTBP2 KDM1A HMGA1 LMNB1 VPS4A PPIH MAPRE1 EEF1G AIP PSMA1 RPL11 HTATSF1 NOLC1 CAPZA1 COPB1 RPL35 ZNF22 SF3B1 TUBG1 CCT5 DHX15 TUFM UMPS RPS12 PRDX6 RPL35A SRP14 FUBP1 HSP90AB1 GSTO1 FUS PPA2 ARPC4 G3BP1 RPLP0 NSMCE3 ALYREF EMG1 FARSA CBX3 NDUFV3 SNU13 LARP4 AKR1B1 NME1 SDHA SART3 GARS1 RAB28 PPT1 CBFB PHGDH LCK PRPF19 RPL37A RPS18 RBM39 SF1 RPL32 BYSL MCM5 RPL18 PCNA PIN4 METAP1 AFG2A VBP1 CAP1 DDB1 HSPA1L FRG1 DDX18 PPP6C STOML2 NUP98 ZFP91 TCERG1 EIF4G1 RPL18A PKM PDIA3 PUF60 RRP1B MAPK1 SNRPB ENY2 YWHAQ ZAP70 EIF6 CLPB H2AX COX4I1 CSTF2 ACOT7 ABCE1 SNRNP200 NSF YWHAE TKT MRPS12 PDCD2 EIF2S2 GATAD2A HNRNPA2B1 EIF4B PDIA6 NOP14 RPL24 PELO NDUFS3 STK39 RPS8 NUP37 HSPA6 RUVBL2 OLA1 HSPA5 DDX39B NUP155 JUP ILF3 IMPA1 IKZF3 SRRT H1-10 PPIL1 IKZF2 PSMD4 PDHB HNRNPK PEBP1 API5 MSN EZR MYL6B FBLL1 SMNDC1 TUBB2A WDR82 SMARCE1 ELOB ACAD9 EXOSC4 COPE IFI16 RCN1 MATR3 CHD4 EIF4E2 PSMC4 PCNP PA2G4 MORF4L2 PDHA1 RPS23 TUBB1 POLD3 NIFK IKZF1 EIF3H CAPZB HMGN5 PSPC1 TCP1 PSMC5 NRDC RSL1D1 PCMT1 CHAF1B ALDH18A1 RPIA DNAJC9 DNAJA1 TERF2IP EXOSC8 PRMT1 COPG2 PFDN6 DKC1 SCYL1 SLC3A2 CUTC MCM4 RPL4 EIF2A RTRAF TPM4 MANF DDX17 NOP56 MTHFD1 PSMD6 PABPC1 SSRP1 PNN PSMC1 LSM6 PLRG1 PRPF4 TCF7 NAA50 LDHA HSD17B10 COPB2 PRPH THEMIS RBM45 DUT MRPS7 SF3A2 RAC2 SRM RPL36 MRPS28 EDF1 RPL31 ACTR1A PAFAH1B1 DHX33 PPM1G CANX SART1 CAND1 POLR2B TOP1 MAP7D3 DYNC1H1 TRMT10C SET SLC25A6 EXOSC2 RBMXL2 PPM1B PPP2R2A NUBP2 CALU SLX9 EIF2S1 THOC3 HADHB RPS24 NAP1L1 WIPF1 HELLS SF3B2 SNRPA1 WDR74 ADA SMARCA5 LRRC47 PFKP H4C1 IGBP1 UPF1 GSR EXOSC1 PSMA7 IDH2 NUMA1 COXFA4 EIF4H AIFM1 RPS28 HSPA9 HK2 EXOSC10 RPS16 CNP ANXA5 NDUFA9 ACTL6A HPRT1 TAF15 HNRNPA1L2 RUNX1 TRIP13 HDGF PSMG1 PATZ1 LRRFIP2 RPL14 HADH PSIP1 NUP153 MRPL58 RAB11A MZB1 EVL GPI EIF3I RPL26 ACTR2 SPTAN1 MAX PFN1 PSME1 RPL28 RPS19 VDAC1 HNRNPA3 DCTPP1 MYB DDX5 PRKDC ARF5 NOP58 EBNA1BP2 EWSR1 LARS1 SHMT2 ACTG1 GTF2I RAP1GDS1 RBM15 CCT2 RPL9 SLC25A5 MYL6 PSMD9 AASDHPPT MARS1

Column: 41467_2025_62099_MOESM4_ESM.xlsx-MI-2-80-Gene_Symbol
Genes (1131): METAP2 VAV1 EIF2S3 ACIN1 CNDP2 CAPZA2 RFC5 ARF5 MYL12A NUDC SFPQ HSD17B10 COXFA4 HCLS1 AASDHPPT RPL11 PRPF19 USP7 MYH10 RPS18 VBP1 FUS GSPT1 GSR SSRP1 TARS1 PSMB9 EIF1AY MCM6 SNRPA1 DDB1 RPL7 UMPS NDUFA9 FASN STAU1 PABPN1 RPL7A TSLIG3B DKC1 LARP4B TXNRD1 FEN1 CHTOP FKBP4 CSTA SNRPD1 PCMT1 HNRNPK RTCB FMNL1 IQGAP1 ARHGDIA PPP2R2A PABPC4 CALU NOP2 RSL1D1 MSH2 RPA3 ECHDC1 RANBP1 HDAC1 PSIP1 PSMD8 DHX15 NDUFV3 RPL28 AP1B1 COPG2 NUBP2 CAND1 FARSB ACADM ADH5 PSMB2 PFN1 TPI1 BUD31 HNRNPM PRDX4 PLEKHA2 DNAJB1 HMGCS1 CBX3 GAR1 CCT6A EXOSC1 RPS27L MCM3 CACYBP DNAJC7 ATP6V1B2 CDK6 NAP1L1 EEF2 RBM17 SLAIN2 CSTF2 WDR77 HNRNPCL3 EDF1 DARS1 SMNDC1 CAPZB RPL35 MRPS26 HADHA MYL6 G6PD HSPA1A SDHB IDH3A DNAJC9 SUCLG1 RTF1 SEC13 PDIA6 POTEJ FUBP1 CAT EIF4G2 GLYR1 SH3BGRL HPRT1 PFDN5 MAX ANXA5 PGAM1 SLIRP EXOSC2 NUP98 PCBP2 SF3A2 ZBED3 EPB41L2 GALK1 EEF1G MRPS23 ATP5F1B ETF1 C11orf98 WIZ MSI2 APEX1 HNRNPUL1 LDHA PFKP TRA2B ENSA PA2G4 NDUFA6 KDM1A RPL10A RPS10 TPD52L2 API5 PRKDC EXOSC8 HSPA6 HMGB2 EIF4B NSF CAD POTEE COPS4 RPS24 EIF5A PSME1 HCFC1 EIF3E MORF4L2 TRMT112 RPL32 PSMA3 BAG2 SEPTIN9 RPP30 HNRNPA2B1 RBM39 NUDT21 SF3A1 OXSR1 PTBP1 RPL15 ZAP70 STAT3 CDC5L DDX17 GDI2 ANXA1 POLD1 MAP4 TCOF1 STOML2 SSB ZNF346 MRPS7 TFAM KHSRP PPM1B DDX41 ADRM1 PDIA3 PHB2 ASCC1 PSMC4 EIF3H THOC3 RFC4 ARGLU1 RPL27 METAP1 DHCR24 PSMD7 NDUFS3 RPS21 MAPRE1 CHCHD3 NHERF1 EIF4A3 TUBGCP2 DCTN2 TBL1XR1 KNOP1 F5 SNRPB2 EIF4A1 ENY2 TKT UBA2 RCN2 YWHAB GART CLTC PPIB ALYREF MATR3 UCHL5 COPB2 ACTR1A PYCR2 GRB2 EXOSC6 PRPF6 SMC4 ABCE1 DDX24 GFM1 HNRNPR RPL13A CCT7 TCERG1 TAF15 RAB28 MCRIP1 PRPF3 PSME2 CCT2 TIMM50 NPM1 RUVBL1 CTBP1 EED DECR1 MSN SNRNP200 RAN SF3B2 RNF2 DDX50 MKI67 WDR1 PRDX3 N4BP2 IDH3B EFTUD2 DDX47 HNRNPL XPO5 DDX46 PSMD6 SF1 USP39 ARPC1B NDUFS1 MSH6 RPS13 CLTA HP1BP3 HDAC2 LSM4 RDX GNB1L DHX9 MDH2 SCCPDH PDS5B LSM12 G3BP2 MTHFD1L COX5B FAM32A VRK1 PGAM5 NOP56 RPL14 RPL18 ZNF22 PCNA SHMT2 RPS19 MYL4 PHB1 TPM3 PBDC1 SLC25A6 RBBP4 CBFB SRSF3 PATZ1 LCP1 HADH AHCY MYH14 RRM1 TRA2A WDR82 HTATSF1 IKZF2 NUP153 HNRNPA3 PSMC3 EIF4G1 NDUFA7 RBM4 CHD4 MTREX CNBP SMARCA5 CDC73 CPSF6 HSPD1 ARCN1 FBL FAM162A VARS1 RUVBL2 NRDC CCAR2 PRDX2 TOP1 DBN1 CHAF1B GLO1 MTDH CUTC LARP4 SRSF1 SSBP1 MRGBP DSP RPS23 NDUFAF3 H1-10 RPL36 RPS9 H2AZ2 PYCR1 PRKCSH ANXA6 PPP2R1A ERH HNRNPC CPSF7 USP10 RPS2 RPS6 RAE1 PRDX5 CAPN1 DAZAP1 DYNLL2 RBM28 EIF3CL LSM8 RPS29 PDHA1 XRCC6 PRMT5 SNRNP40 PAICS RAB5C TMX1 EXOSC10 DHX33 WDR74 EEF1A2 IDH2 DLD RCN1 EZR TPX2 CDC37 EIF6 NARS1 AIFM1 PRPF8 ZC3HAV1 YWHAG RPS7 PDAP1 FUBP3 RALY UPF1 RPL8 PRPS2 ACSL4 CANX RPS17 PCLAF PSPC1 PELO SRP9 IMPDH2 VDAC2 UNG JUP NUFIP2 H1-3 PPP6C ZNF217 PSMD13 YWHAE CLTCL1 MYL6B NOP10 RPL12 UGGT1 RPS28 SAP18 PSMD3 CCT8 AFG2A SERBP1 DSG1 RPL18A DCXR DNAJA2 FABP5 MTHFD1 DUT MEAF6 QKI POLD3 UCK2 LMNB1 SRSF9 TRIP13 TRIM21 EIF3A HRNR PIN4 RACK1 AGPS SNW1 MRTO4 FLNA C8orf33 STEEP1 DSC1 TRMT10C DDX23 GPI MRPS10 RANGAP1 RPS12 SRPRB HNRNPU UHRF1 NONO WDR18 APOL2 RAVER1 GRSF1 PPM1G CENPV MAP7D3 GTF2I ALDOA EXOSC4 CD2AP RPL9 GSTO1 C19orf47 SRRM1 FKBP5 PRPH HNRNPA1L2 DDX21 HDGF CPSF3 PSMC5 LDHB FARSA HSPA1L NIPSNAP1 RBMX DERPC RBM3 CPNE3 BANF1 MYEF2 WBP11 SART1 DPYSL2 EXOSC7 SNU13 ACSL3 NAP1L4 CPSF1 RRP9 NSUN2 TBCA LSM14B HSPA9 MRPS28 RBM22 XRN2 TPM4 PARK7 SRM CDV3 CAPRIN1 RFC3 BYSL CDC42 DNAJA3 RAC2 BUB3 VPS26A RBMXL2 EXOSC9 ELAVL1 XPO1 MDH1 NOLC1 DDX1 FRG1 IFI16 BTF3 NAT10 HMGN5 ADSL THYN1 CSTF2T DDA1 PRMT1 H4C1 ALDH18A1 ZRANB2 MORF4L1 CSE1L MAT2B PSMG1 RPS8 NOP58 MRPL18 EIF5 SPTAN1 PCBP1 DNAJC10 LIG3 RPS15A CSTF1 DDX5 RBM10 RTRAF PABPC1 PWP1 COPE ENO1 COX4I1 NXF1 MRPS18B RPS4Y1 HNRNPDL TMPO CSDE1 HSPA8 STRBP DNAJB6 EBNA1BP2 NDUFA8 TAGLN2 HMGB3 ACAT2 ABCF2 EIF4E SLC25A4 RBM34 SLC25A5 RPL31 PDS5A CNP SKP1 EMG1 CHLSN ACTR2 DDX52 CTSD DYNC1H1 PRKRA PPP2CB NASP RO60 RPL38 EEF1B2 GID8 EIF1B STRAP GMPPA ACAD9 SNRPB MRPS35 DEK WDR5 CTNNBL1 CSNK2A3 RPL35A SYNCRIP CAP1 FH PINX1 CMTR1 MBNL1 PSMA6 NDUFS2 ACYP1 TOMM34 CDC45 NDUFAF2 FYB1 RHOA G3BP1 PSMC6 RPS14 PPIH SELENOH GSTP1 GATAD2A EIF2B3 MTA2 SNRPD2 VDAC1 RPL10 HNRNPH3 SEPTIN6 ELOC CFAP20 ADAR DYNC1I2 EIF4H SEC23B TCEA1 RPL3 WIPF1 RPL19 HNRNPA1 DIMT1 ZFR HSPH1 STMN1 RPLP0 PSMC2 GMPS SRSF7 RNH1 GSK3B MTHFD2 SYNJ2 CTPS1 KPNA2 RBM15 LRRC59 EWSR1 RPS3 ACOT7 UBA1 PFKM MAPK1 SEH1L CALM2 SF3B3 RPS11 COPB1 RPN1 MANF RBM14 RPL13 EEF1E1 P4HB RPL17 PKM PRPS1 AIP CWC15 HYOU1 BZW1 RBBP7 HSPA14 PNN CSNK2B MCM7 NIFK MYO1G CPNE1 COPG1 EXOSC5 SNRPF BSG MCTS1 PSMB7 SRPK1 SAE1 PFDN6 PSMB1 NTPCR MYH9 SRP68 CCT4 SND1 HNRNPH1 HSPA5 PSMD1 LRRC47 DDX18 PRDX6 CRBN NACA PTMA SEPTIN8 POLDIP3 MRPL58 RFC2 RPS16 RPL24 SDHA NHP2 THEMIS SLBP TARDBP NOL7 EML4 LARS1 TFRC TRIM28 SARNP SNRPA VPS4A FDFT1 TUBB2A ANP32B RAP1GDS1 TXNL1 ACTL6A AKR1B1 FXR1 PSMA5 CC2D1A RARS1 MCM4 PSMD11 MACROH2A1 PAFAH1B1 RRM2 RB1 VPS35 PRPF4 RPL23A TALDO1 LCK HSP90AA1 NDUFS6 ARF4 AHSA1 ABCF1 MAT2A EIF4E2 PITPNB MCMBP EIF2A NUP37 JPT1 PSMD9 PSMD2 TUFM CD3D RPL21 NUP155 RPL27A ELOB GTF2B CYCS HNRNPD MCM5 SMC3 SF3B4 LLPH GNAI3 NOSIP PBK PSMC1 RPS15 RPL30 SLX9 RPL5 ACTG1 ARPC3 ARHGEF2 RAB7A IGBP1 TCF7 ATP5F1A HK2 PNPT1 U2AF1 SF3B6 GOT2 GNAS EIF2B1 HSDL2 SUB1 CORO1A ARPC2 NCOA5 SRRT RING1 POLR2E HSP90AB1 NMT1 PPP1CA SRP14 CCT3 UBXN1 PSMB6 LMNB2 HSD17B4 ARHGDIB WTAP COPS3 STAT5B DLST RPSA MAD2L1 FBLL1 PPA1 VAT1 NDUFA10 PPIL4 GANAB SART3 TUBA3C EEF1D SRRM2 RAP1B EPRS1 MARS1 CDKN2AIP CAPZA1 PSMA2 MRPL16 PSMD4 PRRC2C ZC3H15 CLPX SNRNP70 RCC1 NUB1 YBX3 EIF3D TPD52 RCC2 LSM6 TIMM44 HSP90B1 CCT5 DNAJA1 MYB LENG1 WDR48 GNB2 UBTF ATP5PO SUCLA2 YBX1 GRWD1 COPA SMU1 NAA50 OLA1 IPO7 HNRNPAB SNRPD3 ILF2 RPL3L YWHAQ PGD FKBP3 H2AX GLUD2 RPL23 DNAJB11 CFL1 IARS1 ATP5PD NUSAP1 IK LANCL1 RAB35 PSMA7 ARPC4 NUMA1 PSMD10 CCDC86 KARS1 ARPC5 SRP72 TUBA1C GNAI2 H3-7 SLC25A3 SKIC8 ILF3 KIF22 PSMA4 RPS20 STIP1 SLTM KHDRBS1 MRPL11 RPS25 NOP16 NOP14 RPL4 EIF2S2 IGF2BP3 ZNF207 SLC3A2 ATP5F1C RPL26 PDLIM5 VIM ACLY PPP1CB RPS5 SPTBN1 MRPL39 ARPP19 THRAP3 EHMT1 POLR2B ACTR3 NPM3 YARS1 GLUD1 PARP1 TUBB DDX3X DNAJC8 AIMP1 PAM16 SEPTIN2 LASP1 CDK1 HNRNPUL2 MRPS12 CNOT9 PDE6D TUBA1A CSTF3 DDX6 ST13 CLPB CTBP2 H1-5 HADHB NUP93 CDK5 KRR1 DRG1 ERP44 TCP1 SUPT16H KIF2A PSME3 CS YTHDF2 EIF3I SIVA1 TSLIG2 GRAP2 RPL6 GFPT1 BCLAF1 TRIM25 ERGIC1 EIF3B RBIS SMARCC2 PSMA1 LYAR ATXN2L STK39 LRRFIP2 PFDN2 PAK2 PPIL1 PFKL VCP SMC1A CSTB PHGDH CALR FMC1 ANP32A RPIA RPLP2 U2AF2 AAMP EVL SEPTIN7 SH2D1A PHF6 DNAJC2 C1QBP IKZF3 SMC2 ASS1 PDHB TUBB1 USP5 LRPPRC DDX39B VASP ADA NSMCE3 NUP50 SETSIP TUBB4A H2BC4 NRAS NUCLEOLIN TRIR MBD3 PLRG1 CRIPT SF3B1 RBM8A MED20 PCNP PYM1 ATAD3A PHF5A HNRNPH2 RRP1B ECH1 PUF60 CASP14 NDUFV1 RPL37A CGGBP1 RPL36A GMPPB MRPL14 PDCD2 IKZF1 GPS1 RNPS1 SRP54 PEBP1 PGK1 IPO5 EIF2S1 HSPBP1 SMARCE1 KPNB1 PPT1 HNRNPA0 SET RUNX1 CIRBP RPS3A HAT1 RAB11A PDIA4 COX6C POLR2C FAM120A RPS4Y2 RPL34 RPF2 ME2 XRCC5 GARS1 GAPDH FIP1L1 LGALS9 WAS TUBG1 HSPA4 SRSF6 ZFP91 EIF3G LSM14A CCDC124 HELLS DDX39A SERF2 YWHAZ SARS1 JPT2 MAGOH HNRNPF RPS4X MCM2 HSPE1 EIF5B RPS26 NME1 PTBP3

Column: 41467_2025_62099_MOESM4_ESM.xlsx-CC-122-Gene_Symbol
Genes (1201): DDX50 CAPZB RBIS RPL35A MATR3 CASP14 CCT7 GPATCH4 PSMD2 WIPF1 RPS8 ZNF326 TARDBP SF1 KRR1 LSM4 ERI1 DNAJC2 NUP155 SF3A1 RNPS1 LYAR RNH1 H1-5 AHSA1 CUTC ZAP70 NUSAP1 HNRNPA0 POLR2C FYB1 WIZ HSPBP1 ATXN10 ECHDC1 EIF3B RNMT TALDO1 UBAP2L MRPS7 NPM3 ANXA1 UBL5 PRRC2C HNRNPR RBM22 SND1 SCCPDH RAC2 PDIA4 PBDC1 TUBA4A DNAJA2 PGAM5 EIF3D ADAR TOMM34 HSPH1 GSK3B SMG9 MDH1 SEPTIN2 BYSL NDUFV1 DBN1 DPYSL2 RRS1 CTBP2 AARS1 RPS26 LSM14B NOP2 MED20 HNRNPAB G3BP2 DIMT1 CALM2 SSB PSMA4 NRDC AIFM1 DECR1 THYN1 RPF2 NUMA1 FEN1 ZNF346 XPO1 NDUFAF2 METAP1 TRA2A RPS24 USP10 MCM7 PGD GATAD2A CDC5L ABCF2 CALR CCDC86 KDM1A HNRNPUL2 EFTUD2 DNAJA1 EXOSC9 MRPS18B SF3B4 HNRNPA1L2 AFG2A RPS19 DHX15 BAG2 SRP72 ERP44 ZFP91 HNRNPU ANP32A PPP2R1A NLE1 DDX6 UHRF1 DNAJC8 PINX1 MORF4L1 NDUFA8 RPL12 PDCD10 BANF1 NDUFV2 SART1 EIF4E2 PSMD10 ARPC2 RANGAP1 RPS14 ACAD9 RPL28 MCMBP YWHAG P4HB MRPS31 H1-3 PTBP1 PDCD2 SRP14 ADH5 PSMD3 ACTL6A HSD17B10 RPL13A MKI67 HSPA14 CSTB SUPT16H RPS18 FLNA DCXR SNRNP70 HDGF RFC2 SLC25A3 KARS1 POTEJ HRNR DAZAP1 ADA DHX33 JPT1 MRPS23 EIF4G2 PHB2 RPL10 CGGBP1 NDUFA7 MSN MRPS35 HNRNPA2B1 PYCR1 CAT G3BP1 PDLIM5 ANXA6 PSMA1 PPP2R2A DDX47 AP1B1 COPS3 LCK MTREX HSPA8 RPL27A PRDX6 DYNLL2 PNPT1 PIN4 SNRPA1 USP39 SLIRP RPL35 RPL36 RBM10 ARPC3 PCMT1 PRPF8 SMARCE1 DDX1 TUBB2A IDH3A HSP90B1 COX5B MORF4L2 CRBN ARHGDIB MYH14 COPB2 VAV1 PPP2CB DEK YBX1 ILF2 RPL3L TRIR PGK1 CANX PSMB2 EEF1A2 GMDS ARF4 KPNB1 CNOT1 MTHFD2 ARF3 NOP14 CPNE3 DSG1 PFKL ORC2 MRPS26 TXNL1 PCBP1 DTWD1 RPS13 GNAI3 MYH10 RACK1 NAP1L1 MRPS15 RPL23A ARHGDIA HNRNPL ACSL3 SDHA POLD3 PSMA2 PDE6D RPS12 POLR2E RBBP7 H4C1 POLR1G SEH1L VCP LSM6 SH3BGRL LARP4B RBM3 RPS19BP1 HADHA ENO1 FKBP4 SNRPB2 RPS21 RAE1 MCTS1 DDX52 PSMD1 PRPS1 SMU1 UBA1 HP1BP3 HBS1L SRSF6 EXOSC10 NAA15 NTPCR NUFIP2 HSPD1 GAR1 HNRNPK MAGOH SUCLG1 PAAF1 FAM32A ATP5ME GMPPB EEF1G TUBA1C RCC2 RPL19 CRKL PRRC2A ZC3HAV1 PLEKHA2 RPL6 PRDX3 N4BP2 HTATSF1 SMC3 NUP50 PRMT5 PSMD5 CHCHD3 DYNC1I2 AAMP RPS27L NXF1 LIG3 DDX41 API5 SERF2 EIF2A NAMPT MTDH SFN RPS17 PELO CC2D1A SMARCD1 TRIM25 HK2 XPO5 PDS5A LENG1 MEAF6 KIF2A EXOSC6 VIM EIF3H COPE NSFL1C CRIPT CPSF3 WDR1 NDUFAF3 RTRAF ATXN2L CCT3 HCFC1 VRK1 GART TUBA1A SMARCC2 FDFT1 PPA1 HDAC2 LANCL1 RPLP2 EZR ARHGEF2 PSMG1 SHMT2 EEF2 MARS1 MAT2A RBM23 ZCCHC3 GLYR1 DDX17 PSMB1 VBP1 FBLL1 PSMB9 RPL7 SRRM2 ATP5F1B RBBP4 HNRNPCL3 WDR48 TPX2 HSD17B4 IK ACTR2 CUL2 SH2D1A SEPTIN7 TPM3 PAM16 SRSF3 BUD31 HNRNPC RPS2 GRB2 RPS11 TBL1XR1 GAPDH CHLSN GFM1 RUVBL2 ENSA RAB7A HNRNPM PA2G4 CFAP20 CDKN2AIP MCM5 NDUFS5 IPO5 CAPZA1 COPB1 RBM39 MAPK1 ADRM1 THRAP3 ZBED3 SEPTIN9 CFL1 EXOSC2 SRSF10 SNU13 ACYP1 SYNCRIP ANAPC10 GID8 RPL7A HNRNPH3 RPL15 SLC25A5 PDCL3 RPS15A SLC25A6 TMX1 RBMX SETSIP EEF1D SRPK1 RUVBL1 CD3D PPT1 NDUFA9 TKT RPS28 XRCC5 RBM17 UCK2 EIF3E C8orf33 HSPA1L RPL31 RPL13 DDX3X DNAJC9 DHCR24 PPIB SAP30BP IKZF1 RPS4Y2 RPS3 STK39 FKBP3 CNDP2 VPS35 VARS1 CNBP SLC3A2 PSPC1 RPS20 THOC3 TPD52L2 YWHAZ SF3A3 PSMD11 WTAP PSMC4 PSMD8 FUBP3 PPM1A CBX3 HNRNPH2 RPP30 CLTC PARK7 MANF YTHDF2 XRCC6 HPRT1 RBM7 ERH LBR CCT8 NUP153 TAF15 SMNDC1 SMARCA1 WDR18 ALDH18A1 MAX RBM15 TSLIG3B CLTCL1 EPB41L2 ACSL4 RPL37A PSMC2 PFDN2 TARS1 RPL18 MYL6B MSH6 FASN JUP EIF2AK2 APOL2 CIRBP PRPF4 RPS9 VPS4B CAP1 RPAP3 RPS4X EXOSC5 YTHDF1 CTSD CCAR2 SRSF9 TRMT112 SLX9 PWP1 EIF4B COPG2 DDX18 EIF4H SIVA1 TRIP13 DOCK2 PPM1G GSPT1 RAB8B DBI RPRD1B MYO18A MRPL40 ANXA5 OLA1 RBMXL2 DNAJB11 ARCN1 DNAJA3 BCLAF1 PSMC1 COPG1 MRTO4 NAT10 GALK1 RPL27 CD99 IGF2BP3 ARPC1B CCT2 RAN FRG1 PPP1CC EIF5B SNRNP40 PSMB7 KHDRBS1 SRPRB UBTF GLIPR2 UMPS METAP2 RARS1 U2AF2 MRPS28 PAK1IP1 EIF4G1 UNG MAD2L1 CDC42 CDC45 SLBP MPHOSPH6 EIF6 CACYBP ACTG1 TUFM DNAJB6 RPS3A TPM4 POLD1 RPS29 MYO1G TIPRL RFC3 SNRPD1 RTF1 PSMC5 RAP1GDS1 MRPL16 POLDIP3 RFC4 NUDT21 MRPL55 GSTP1 TUBB4A SLC25A4 EIF2B3 NASP PAFAH1B1 DLD NOP16 SRM RPL24 PSMD9 ALYREF LTV1 PPIAL4C LMNB1 RPL11 CSTA HADH DDX46 MTPAP COPA PRPH MRPL58 TCOF1 DLST MAP7D3 PPP6C MARK2 WDR77 NDUFS2 MRPL14 PCNA VASP PAK2 PABPC4 CTNNBL1 DDX24 PPP1R10 H2AX SDHB PRPF3 TIMM50 TCEA1 MTHFD1 EXOSC4 TFAM PBK RPL9 SNRPB NUP93 DRG1 RRP1B CSTF2T IPO7 USP5 FARSA HMGN5 ZRANB2 TPD52 PPP1CB USP7 STAT5B HMGA1 HNRNPA3 TOP1 PRKRIP1 PYCR2 DYNC1H1 CSNK2B CHAF1B CDK1 SELENOH SARNP RPS6 HNRNPA1 NUP37 RPL23 SNRPD2 PEBP1 PDIA6 H1-10 IFI16 ELOB PDS5B DHX30 PDAP1 RPL5 CSDE1 MCM3 TRMT10C SEC13 PABPC1 CLPB RTCB MRPL22 IKZF2 PFDN6 AHCY RO60 MCM4 CCT5 DARS1 YWHAB MBNL1 STEEP1 THEMIS WAS CAND1 NSUN2 GOT2 SFPQ HSPA1A PPIL1 MSH2 CPNE1 PFKP LDHA SRP68 PTPN1 SF3B1 SAE1 CCDC124 NIFK NPM1 PGAM1 PLRG1 NIPSNAP1 POTEE EIF2S1 TRA2B FKBP5 NAP1L4 STRAP RPS5 PFKM HADHB GDI2 CDV3 RPL18A KPNA2 PSME3 ECH1 TPI1 ASF1A RBM28 FMNL1 SNRNP200 SNRPA TUBA3C PSMB6 STOML2 PARP1 DDX39B YBX3 PHB1 FAM162A FBL PSME2 HELLS EEF1E1 VPS26A CCT6A GFPT1 BTF3 GTF2B VAT1 RPL4 ARF5 RANBP1 CDC73 LARP4 TFRC SF3A2 MBD3 GLO1 LGALS9 MTA2 ELAVL1 ETF1 C11orf98 PCBP2 EIF4A1 SMC2 LRRC59 PPP1CA RPLP0 RAMAC PRPF6 CSE1L POLR2B GNB1L IDH2 STAU2 EWSR1 EVL ADSL MRGBP TUBB APEX1 SAP18 CDK6 SEC23B HMGB2 CHTOP COXFA4 PSMA6 SET EIF5 DKC1 PTMA GNAI2 MYL12A DNTT RBM34 YARS1 RCSD1 NDUFA10 RFC5 RPL30 PSMC6 IMPDH2 UPF1 DHX9 TBCA COX4I1 GRWD1 RCN2 ACLY PCNP PABPN1 TUBG1 SUB1 PSMA7 PRMT1 PSME1 PPM1B LSM14A TCF7 TUBB1 ARPC5 CWC15 CPSF6 ACOT7 RPL10A PHGDH NDUFS6 HNRNPDL PATZ1 EDF1 RPS25 SMC1A TRIM21 RPL21 NOP53 CHD4 NDUFS3 LMNB2 NOP58 PTBP3 MRPS10 MSI2 ARPC4 DDX21 MRPL57 EIF2S2 NAA50 DDB1 SF3B5 NMT1 ATP5F1C RBM8A MRPL11 DERPC NUP133 ZNF207 PRDX2 PPIH SRSF1 PFN1 PKM RDX HAT1 SMC4 KHSRP PNN SF3B6 DNAJB1 EIF2B4 MRPS12 GSR AIP NARS1 RNF2 TMOD3 ADNP CNP MYL4 VTA1 EXOSC1 HSP90AA1 NDUFB10 RRM1 ZC3H14 NUDC PHF6 NDUFS1 RBM14 C1QBP HCLS1 ENY2 SRP9 NOP56 CAPRIN1 RPIA LLPH AASDHPPT RAD23B HSPA5 PSMA3 HDAC1 IDH3B CPSF1 LDHB ABCE1 NOL7 RPL32 CPSF7 PAICS PDHB RPN1 WBP11 EIF3G TIMM44 AKR1B1 RB1 EED SERBP1 SRRT U2AF1 UBL4A EIF2B1 HSPA9 LRRFIP2 GRAP2 HSP90AB1 SF3B2 SARS1 CAD IQGAP1 NOLC1 PSMA5 G6PD NUCLEOLIN TRIM28 RPS7 PRPF31 RPL36A TOP2B RPS23 GANAB RPL8 PDIA3 NDUFV3 SMARCA5 EBNA1BP2 GTF2I EIF4A3 DSC1 RPL26 HMGB3 PSIP1 MAP4 LARS1 CAPN1 DSP SNRPD3 TCF12 CDK5 ATAD3A SSRP1 MYB TUBGCP2 KIF22 EIF4E EIF3J SRFBP1 PUF60 SPTAN1 CD2AP RCN1 SUCLA2 ACADM EIF1B RUNX1 MACROH2A1 ME2 SYNJ2 PFDN5 RPL14 DNAJC10 H2BC4 CS NDUFA6 DNMT1 NSF NHP2 EEF1B2 LASP1 AIMP1 WDR5 CAPZA2 WDR74 PDHA1 PCLAF COPS4 PHF5A RPS4Y1 ZNF22 RAVER1 NUBP2 COPS6 MRPL18 PSMD4 STRBP SSBP1 HSDL2 RPSA NSMCE3 PFDN1 RPL3 EMG1 PRPS2 LSM12 RAB35 ARMC6 MCRIP1 BSG DNAJC7 RCC1 ABCF1 GMPS EPRS1 ARPP19 RALY EIF2S3 FABP5 UGGT1 FXR1 BUB3 AGPS CLTA LCP1 ACIN1 CNOT9 PITPNB CALU SKIC8 DCTN2 ERGIC1 PRPF19 EXOSC7 SART3 SRSF7 EIF5A CBFB ATP5PO HARS2 RPS15 YWHAE THOC6 RBM4 GTPBP1 MDH2 JPT2 DDX23 SRRM1 TXLNA EIF4A2 DDX5 H3-7 DUT EML4 YWHAQ IGBP1 RAP1B KNOP1 CBX5 EIF3I NONO TSLIG2 ATP5PD NACA ARGLU1 LIMA1 FUS RPL17 PSMG2 UCHL5 HNRNPF LSM8 TMPO ATP5F1A RSL1D1 NOP10 COX6C HSPA4 UBA2 MYH9 GARS1 MCM6 GLUD1 NUB1 RPL34 DCAF7 ALDOA STAT3 FUBP1 LRPPRC MYL6 FAM120A DDA1 RPL38 GLUD2 ACTR3 FARSB HSPE1 AP2M1 CORO1A MRPL43 HMGCS1 ASS1 PYM1 DDX39A PRKDC SPTBN1 PSMD6 DGKA RBBP5 HNRNPH1 ANP32B GPI PSMC3 LRRC47 NME1 HSPA6 PRDX4 CSTF3 QARS1 PRKCSH RRP9 NCOA5 CSNK2A3 ACTR1A F5 PPIL4 CTPS1 RAB11A TCERG1 MTHFD1L WDR82 RPL22 EXOSC8 GMPPA WDR11 XRN2 SF3B3 SKP1 RPS10 PSMD12 MAPRE1 ILF3 SRP54 FMC1 CENPV STMN1 STIP1 STAU1 NUP98 CTBP1 SUGT1 IARS1 IKZF3 MCM2 CCT4 HNRNPUL1 SLTM POLR2H ZFR SNW1 PSMD7 CLPX VPS4A TCP1 UBXN1 SEPTIN6 PRKRA H2AZ2 HNRNPD RPS16

Column: 41467_2025_62099_MOESM4_ESM.xlsx-CC-220-Gene_Symbol
Genes (1024): MAPK1 HARS2 ATAD3A PRPF19 DERPC DCTN2 AIP RFC5 MRPL43 RBM39 CTNNBL1 RPS19 DYNC1H1 EEF1D AHCY DSP SLIRP HNRNPM NUBP2 FARSB SLC25A5 CPSF1 PSMG1 DUT SRPRB RBM14 MYL12A ZNF346 G3BP2 PHB2 CHCHD3 GLUD2 ABCF1 ACTL6A PRPF3 RPS16 FUBP3 PHF6 SLC25A3 EIF3G MTHFD1 CCT6A H2AX SETSIP TIMM44 SRP54 DDX18 POLD3 SART1 FBL RPS15 MRPL19 RPL23 BCL11B PNN POLR2C ACAD9 CDC42 PRDX6 PSMC1 CSTF2 LSM4 RNPS1 SUPT16H NDUFS3 DDX39B UCK2 PRRC2C TRIM21 LLPH HMGA1 HSPBP1 CSNK1A1L SARNP RBM3 CCAR2 DDX52 PTMA FYB1 MYO1G RPL27 GRB2 SFN CSTB RBM34 ANP32A DECR1 PATZ1 SAE1 PSMD7 WDR1 PSMA3 PBDC1 CSE1L TRMT10C TKT MTHFD2 NACA DDX1 NPM3 PSMC5 ACTR1A NUB1 NDUFAF2 EIF4E RPL18A PSMA4 ATP5PO CAP1 PSPC1 CC2D1A RPL24 H1-10 YARS1 HP1BP3 MKI67 PRMT5 MAD2L1 GNB1L GRAP2 RPL15 DDX21 EXOSC4 ARPC5 ACSL4 PCBP2 FASN ATP5PD MCTS1 TUBA1C DPYSL2 EXOSC8 CHLSN PSMB5 RPL34 UMPS HNRNPH2 SMC3 MCMBP EEF1E1 EIF3I TUBB VAT1 POLR2B MCM6 RPS10 NDUFS2 PARP1 CWC15 SRP14 SNRPD1 DNAJA2 NOP58 PDCD2 MAGOH CNOT9 EPRS1 NOP10 FDFT1 CDC73 DNAJB6 PCNP SF3A2 ATP5F1A TCEA1 STRBP OLA1 HSPA14 SRM NDUFV1 RUVBL1 RPIA SSBP1 GAPDH CHAF1B KPNA2 DDB1 FKBP4 ARGLU1 PPP1CB HNRNPDL SNRNP200 RPS23 PSME3 RCN1 RTRAF SKP1 RPS18 LDHA RRP7A PPM1B MAP7D3 RPL36A VPS35 NIFK HADHB IPO7 SDHB MACROH2A1 ME2 RPS17 PPP2R1A MRPS7 CSDE1 NUMA1 SRSF7 WTAP RPL32 PSME1 FMNL1 RCC2 MATR3 RUVBL2 PDS5B TUBB4A LSM8 RFC2 BANF1 ERGIC1 THYN1 RPS7 RPL10 RRM1 ERH PSMD8 XRCC5 MAP4 RPS6 RBM17 H2BC4 SAP18 EXOSC2 USP39 GART LRRFIP2 FARSA CACYBP ANP32B RPL17 MRPS28 NUCLEOLIN DNAJA1 RAN RAB7A RPL9 NAP1L4 CDC5L PPP1CA SNRPA1 GANAB RPL13A RPL5 AIFM1 SERBP1 CNP PPIL1 SF1 CASP14 TOMM34 PPIH MTHFD1L PSMD11 PDIA6 PSMD3 ARF4 NMT1 RPS12 EXOSC10 ALYREF LSM6 STAU1 LMNB2 CHD4 DAZAP1 RPL10A RPLP2 NUP153 HNRNPAB RPL13 GFM1 NAP1L1 BAG2 NDUFS1 CSNK2B RPS20 EIF2S3 EHMT1 KIF2A MYL4 CORO1A RAP1GDS1 SMU1 SRRM2 NXF1 RPS21 FAM162A PCLAF RPL19 RTF1 FRG1 SLBP HDGF ZRANB2 DARS1 EIF4H POLR2H IFI16 CIRBP SFPQ COPG2 MYB CDKN2AIP RUNX1 COPA SSRP1 SRSF6 EEF1A2 AGPS HNRNPUL2 SUCLG1 RPL7 HMGB3 HTATSF1 ARHGDIA ZNF22 ECH1 SRSF10 PSIP1 FUBP1 RAC2 ALDOA DDX50 SLC3A2 HDAC1 NSMCE3 TRIP13 GOT2 CCT8 RFC4 PSMC2 SEC13 SF3B1 PSMD6 IDH2 MCRIP1 NDUFA10 EIF4E2 NIPSNAP1 PFDN2 PRPF6 NSF SNRNP40 RPS25 VCP EWSR1 CFAP20 GATAD2A RPL27A NME1 HELLS GNL3 CAPZA2 TXLNA RPSA PFDN6 COPE HNRNPA1 SYNCRIP MCM2 DDX3X ATP5F1B MRGBP PAFAH1B1 CAPN1 NRDC CHTOP POTEJ SDHA EML4 DDX6 PSMC4 RPS28 PABPN1 PGD TPI1 PLEKHA2 DNAJC7 ADA LCK STIP1 SERF2 BUB3 MYH9 PABPC4 PHB1 SNRPB ARHGDIB RPL36 SSB RPL28 NASP PABPC1 NUP155 EEF1G XRCC6 PAM16 HSPA5 IDH3B SMARCA5 RPF2 TARS1 TPX2 CCT3 PWP1 FUS GTF2B DNAJB11 EIF6 EIF4A1 EXOSC6 SRP72 ZBTB44 RPL11 RPS4Y1 VRK1 SYNJ2 HNRNPA2B1 PSMA5 LRPPRC MAPRE1 SF3A3 ECHDC1 RANBP1 CAT AP1B1 THEMIS ELOB ARPC2 NCOA5 PRPH CALM2 MRPL16 TMOD3 COXFA4 API5 PSMD2 LRRC59 RPS15A WAS PHF5A DNAJB1 SNRPB2 CSTA HNRNPA0 WDR82 SMC4 RRP1B MRPS31 DSC1 RBMXL2 CLPX TPD52L2 EIF5B LRRC47 MSH6 HNRNPF PRPF4 RRP9 ANXA5 KHDRBS1 TPM3 SUCLA2 EDF1 MAT2A THOC3 WIZ RPS13 TARDBP MYL6B CAPRIN1 APOL2 IKZF1 RPL18 GNAI3 YTHDF2 ABCE1 PRDX3 HSPA9 MRPS26 GFPT1 PDIA3 DIMT1 SRSF3 DNAJA3 TUBGCP2 DCXR VAV1 MSN VARS1 PYM1 HAT1 NDUFA9 PPT1 TRA2B RSL1D1 MYH10 NOL7 SRPK1 SMC1A RFC3 ELAVL1 CSNK2A3 NOLC1 LCP1 SRP68 CD2BP2 SMARCE1 NPM1 CALR DDA1 CAPZA1 RTF2 RPL3 TCERG1 DDX47 PDHA1 EIF3E HSDL2 TCP1 RBM22 HSD17B10 PIN4 MRPL38 RBM10 RPS4X WDR77 YBX3 ZAP70 PTBP1 ANXA6 EIF2B1 HADH ELOC SF3B5 HINT1 CRIPT BUD31 RANGAP1 DHX33 PCMT1 DDX17 SIVA1 PRMT1 HNRNPD COPG1 SNW1 DHX30 TRIM28 PA2G4 SF3A1 PRPS1 COX6C N4BP2 EMG1 PPM1G GLYR1 SUB1 PDIA4 SEPTIN9 KRR1 TUFM SEPTIN6 DDX41 EBNA1BP2 WBP11 ZFR PRPS2 NDUFAF3 UHRF1 FKBP5 TUBA3C ZNF687 RBM28 NUP50 ABCF2 HMGB2 COPB2 DOCK2 YWHAQ RPL23A RPP30 KHSRP HNRNPH3 ACTR3 WDR48 FLNA SNU13 ARHGEF2 ZBED3 TIMM13 NUP98 DKC1 LMNB1 RPS24 EED HNRNPH1 TOP1 MARS1 XPO1 CSNK1A1 MED20 HPRT1 CTBP2 ARCN1 UBA1 DDX24 MDH2 HNRNPA1L2 MSH2 RPL35 JUP SLC25A4 RAE1 PPP1CC DDX5 NOP2 DHX9 CCT2 POLDIP3 SH3BGRL APEX1 TAF15 TRIR C8orf33 PSMD1 VIM EIF5A RO60 SNRNP70 PRKDC CS RBBP7 RCN2 JPT1 PFKP EIF4G1 CGGBP1 ZC3H14 NSUN2 MRPL11 ENY2 SMNDC1 PELO DDX23 IARS1 COX5B SPTAN1 SF3B3 EXOSC7 MRTO4 RPS27L ACLY WDR5 SNRPA POLR2E CBFB NUSAP1 MEAF6 PPIB CAND1 RPL6 CALU CDK6 METAP1 SF3B2 IGF2BP3 NDUFA7 SRP9 MRPS12 HCFC1 PDS5A IMPDH2 GSTP1 EIF2A PSMD4 CAD HSPA6 ENO1 TUBB1 ADAR RALY PPA2 HMGN5 RPS14 THRAP3 GTF2I U2AF1 KDM1A TPM4 EIF2S1 RPS3 TIMM50 EXOSC5 CDC45 IKZF3 PBK SF3B6 COX4I1 EXOSC1 CCDC86 TMPO PSMC6 PSMD9 ANXA1 STRAP CLTC ERP44 GALK1 NONO LYAR AFG2A ENSA GSK3B SH2D1A GMPPB TRMT112 RDX PHGDH SART3 DNAJC10 DDX39A CLPB PCNA RPL35A ZC3HAV1 HNRNPCL3 SPTBN1 NOP16 IQGAP1 SLC25A6 CBX3 CNBP CCT7 MORF4L2 WIPF1 PKM RBMX NHP2 C1QBP SRSF9 VPS4A YWHAZ RPL12 MCM5 STMN1 ILF3 GNAI2 CDK5 RACK1 HSP90AB1 MBNL1 GSR HSPH1 TCF7 TFAM H2AZ2 HSPA1A DYNC1I2 CRBN LASP1 IK PSME2 PSMC3 SMARCC2 SLX9 TMX1 EIF2S2 PPP2R2A STEEP1 MYH14 VBP1 SEH1L RPL26 TUBA1A RPL21 ARPC4 EZR ETF1 MCM3 PSMB2 ADRM1 HSD17B4 H4C1 DLST FBLL1 NIP7 TSLIG2 NUP93 RARS1 ACIN1 EIF4G2 RPS4Y2 NAA50 EIF3B CTBP1 P4HB MSI2 CUL4B RPL7A PSMA1 MCM7 RPS2 MRPL58 MRPS23 SET PCBP1 RPL8 PLRG1 MYL6 RBBP4 TUBB2A NUDC ARPC1B IGBP1 HNRNPK PPM1A LDHB RPL3L HNRNPL CCDC124 CSTF2T RPS5 USP5 RBM4 CPSF3 PSMB1 PPP2CB H3-7 STAT3 POTEE HSP90AA1 COPS4 C11orf98 RCC1 F5 YWHAB TSLIG3B LIG3 HNRNPC RNF2 ZNF207 DHX15 MAX PSMA2 EVL EIF4B H1-3 VPS4B HNRNPA3 NUDT21 RAB11A AASDHPPT BYSL PPIL4 HNRNPU TBL1XR1 CDK1 HNRNPR NDUFS6 PFKL GAR1 EIF3D CAPZB HSPA4 STOML2 ZFP91 MORF4L1 PDLIM5 PGAM5 PSMA6 TCOF1 FABP5 CTPS1 SKIC8 G6PD FKBP3 PPA1 RPS3A SCCPDH NARS1 EEF2 NOP14 HK2 RNH1 MTDH SEPTIN7 CCT5 RPL38 PDAP1 HSPA1L ILF2 GMPS YBX1 PRDX4 HRNR RPL31 HSP90B1 SNRPD2 EFTUD2 TPD52 MCM4 ASS1 RPL30 GTPBP1 UPF1 HDAC2 DNAJC9 EIF3H CPNE1 NUP37 AKR1B1 CUL2 KPNB1 PSMA7 MANF XRN2 RPS9 YWHAG HSPA8 RB1 SMC2 GRWD1 NAT10 PAICS PRPF8 UBXN1 PDHB DRG1 PARK7 PFN1 NOP56 MRPL14 LARS1 PEBP1 COPB1 XPO5 RAVER1 IDH3A HSPE1 ALDH18A1 ZGPAT PUF60 LARP4 YWHAE ATXN2L KNOP1 EIF4A3 PGK1 NTPCR MTA2 RPS29 RPL14 STK39 HADHA SHMT2 PPP6C DYNLL2 ARPC3 POLD1 KARS1 AHSA1 DEK RPS26 RBM15 EEF1B2 H1-5 RPLP0 RBM8A MTREX GID8 RTCB ADSL CUTC FMC1 ACSL3 SRSF1 CCT4 CPSF7 RPS11 NDUFV3 PRDX2 PDE6D NDUFA6 U2AF2 FEN1 PFKM WDR74 RPL4 CD2AP RPS8 HNRNPUL1 DLD USP7 PINX1 ACTG1 RPL37A G3BP1 SNRPD3 CENPV BCLAF1 FAM120A DSG1 TRA2A SLTM CFL1 TUBG1 DHCR24 ATP5F1C DNAJC8 CTSD SND1 HSPD1 IKZF2 ACTR2
